Gene lists read by software from the paper's tables and supplementary files (Rummagene). Names were converted to human gene symbols, whatever the organism studied; row order is not kept.

Genes (34): AGER ARMC2 BICD1 CCDC38 CDC123 CFDP1 CYP2A6 EGLN2 FAM13A GSTCD GSTO2 HDAC4 HHIP HTR4 IL6R IREB2 KCNE2 LRMDA LRP1 MECOM MFAP2 MIA MMP12 MMP15 NCR3 RAB4B RARB SERPINA1 SOX5 SPATA9 TGFB2 THSD4 TNS1 ZKSCAN3
Column: emmm0004-1144.nxml--Gene
Caption: accepted and recently suggested COPD genes that will be discussed in this review below (**Table 1**)  Overview of COPD genes and details of their study of originAATIL6RGSTO2HHIPIREB2MMP12FAM13AGSTCDTNS1AGERHTR4THSD4BICD1SOX5MFAP2TGFB2HDAC4RARBMECOMSPATA9ARMC2NCR3ZKSCAN3CDC123C10orf11LRP1CCDC38MMP15CFDP1KCNE2RAB4BEGLN2MIACYP2A6

Paper: PMC3494872
